Gene lists read by software from the paper's tables and supplementary files (Rummagene). Names were converted to human gene symbols, whatever the organism studied; row order is not kept.

Genes (11): CDH1, CDH2, KRT18, MMP2, MMP7, PUM1, SNAI1, SNAI2, SPARC, VIM, ZEB1
Column: AJA-21-557.nxml--Abbreviation
Caption: **Table 1**  The primer sets used for the quantitative polymerase chain reactionsSPARCCDH1CDH2VIMKRT18ZEB1SNAI1SNAI2MMP-2MMP-7PUM1

Paper: PMC6859668
